Paper: PMC11373500
Gene lists read by software from the paper's tables and supplementary files (Rummagene). Names were converted to human gene symbols, whatever the organism studied; row order is not kept.

Column: 40659_2024_545_MOESM1_ESM.docx-2-Table_S3_List_of_primers_for_qPCR
Genes (7): ESR1, LHCGR, CYP17A1, CYP11A1, GAPDH, FSHR, CYP19A1
